Paper: PMC6269469
Source: Rummagene, which extracts columns of genes from supplementary tables. Genes are given as human symbols even where the study used another organism, and not in the table's order.

Column: 41467_2018_7460_MOESM5_ESM.xlsx-Supplementary_Data_2-Unnamed_2; 41467_2018_7460_MOESM7_ESM.xlsx-Supplementary_Data_4-Unnamed_3; 41467_2018_7460_MOESM11_ESM.xlsx-Supplementary_Data_8-Unnamed_5
Caption: We tested the 3**2**  Supplementary Data 2
Genes (27): MLLT10, ATP8B1, GCKR, SULT2A1, LRBA, TMBIM1, IRF2BP1, FADS2, UGT1A6, FUT6, ABCG8, MARCHF8, SLC10A2, FUT2, MAL2, TTC39B, KDELR3, ANPEP, ABCB4, SERPINA1, HNF1A, HNF1B, JMJD1C, CYP7A1, LITAF, TM4SF4, HNF4A

Column: 41467_2018_7460_MOESM12_ESM.xlsx-Supplementary_Data_9-Unnamed_4
Caption: The analysis revealed enrichment of genes at loci reported to associate with lipid levels (PMID:240**9**)  Supplementary Data 9
Genes (146): CPS1, LPA, ZHX3, DOK7, CETP, CSNK1G3, MARCHF8, ZBTB42, DHX38, TRPS1, CELSR2, CEP68, ASGR1, FAM117B, FTO, PCCB, STARD3, FRK, DOCK6, ARL15, APOC1, C20orf173, HFE, APOB, PINX1, HMGXB4, KLF14, PRKAG3, HLA-DRA, FRMD5, ACAD11, CYP7A1, RHCE, MLXIPL, SAMM50, APOH, ANGPTL4, CD300LG, MMAB, UBASH3B, AKR1C4, PDXDC1, HNF1A, STAB1, GCKR, USP24, NBEAL2, ADH1B, C1orf146, HDGF, PFAS, ATG7, PCNX3, DYNC1LI1, ABCB11, CARF, PGS1, SCARB1, PSMA1, GPR146, LPIN3, INHBC, KDF1, ABCA1, TIMD4, HNF4A, CMIP, DNAH11, CDPF1, VIM, FAM13A, F2, CCDC92, PHLDB1, FUT2, COBLL1, FPR3, OR4C46, NYNRIN, GPR85, INSR, ABO, OR4A47, ZRANB3, MROH2A, ABCA8, GPAM, FN1, SLC22A1, ALDH2, PXK, CTF1, GSK3B, PPARG, SNX13, FADS1, EFCAB13, CCDC93, CYP26A1, APOE, TTC39B, BMP8A, VEGFA, PLA2G6, TM6SF2, LDLR, ANGPTL3, NRN1L, PLA2G4F, PCIF1, GALNT2, SPTY2D1, TPM1, AFF1, ZNF329, HMGCR, N4BP2L1, JMJD1C, KCNK17, ANXA9, PROX1, DAGLB, UBXN4, TYW1B, YDJC, EHBP1, ACP2, HGFAC, ZPR1, M6PR, NPC1L1, LPL, PEPD, ASCC2, ABCA6, TCEA3, RSPO3, MST1R, SLC39A8, ABCG8, VLDLR, EPGN, COL11A2, PCSK9, MAP1A, MYLIP

Column: 41467_2018_7460_MOESM6_ESM.xlsx-Supplementary_Data_3-Unnamed_5; 41467_2018_7460_MOESM4_ESM.xlsx-Supplementary_Data_1-Unnamed_3
Caption: We tested the **3**  Supplementary Data 3
Genes (26): GCKR, CYP7A1, HNF4A, HNF1A, SERPINA1, TMBIM1, SLC10A2, JMJD1C, MAL2, SULT2A1, HNF1B, IRF2BP1, LRBA, TTC39B, TM4SF4, MLLT10, UGT1A6, MARCHF8, FUT2, ANPEP, ABCB4, FADS2, KDELR3, LITAF, ABCG8, ATP8B1

Column: 41467_2018_7460_MOESM8_ESM.xlsx-Supplementary_Data_5-Unnamed_3
Caption: variants with hypertriglyceridemia, defined as having at least two serum triglyceride measurements higher than **5**  Supplementary Data 5
Genes (25): FADS2, MARCHF8, TTC39B, FUT2, IRF2BP1, HNF1B, GCKR, SULT2A1, JMJD1C, TMBIM1, SLC10A2, ANPEP, ATP8B1, HNF1A, HNF4A, LITAF, LRBA, TM4SF4, KDELR3, UGT1A6, ABCG8, SERPINA1, ABCB4, MLLT10, FUT6

Column: 41467_2018_7460_MOESM9_ESM.xlsx-Supplementary_Data_6-Unnamed_2
Caption: variants (MAF > 5%) associate with gallstone disease (Supplementary Data 1). One of these, rs708**6**  Supplementary Data 6
Genes (36): C12orf43, SERPINA1, TMEM258, HNF4A, TMBIM1, RASIP1, TTC39B, FUT6, PPM1G, DDX17, MLLT10, GCKR, SULT2A1, UGT1A1, FADS2, MARCHF8, FEN1, ABCG8, SKIC2, RAC1, ANPEP, DAGLB, DMC1, ATP8B1, FUT2, ABCG5, MYRF, HNF1A, SUN2, OASL, REEP3, EIF2B4, ARPC2, PNKD, JMJD1C, FADS1
